Source: Rummagene, which extracts columns of genes from supplementary tables. Genes are given as human symbols even where the study used another organism, and not in the table's order.

Genes (7): AREG ESR1 IGF1 LSP1 PRDM6 TMEM184B ZNF365
Column: 13058_2015_591_MOESM6_ESM.docx-0-Gene

Paper: PMC4501298
